Paper: PMC7959397
Source: Rummagene, which extracts columns of genes from supplementary tables. Genes are given as human symbols even where the study used another organism, and not in the table's order.

Column: ppat.1009363.s013.xlsx-Sheet2-Gene; ppat.1009363.s015.xlsx-DEG-adaptive_corr-Gene
Caption: Days 3 and 7 (80 and 79 upregulated and 21 and 12 downregulated, respectively) (**S3 Table**)  Listing of all differentially expressed genes (DEGs) along with module count, modules, and log2-fold-change on Day 1, Day 3, and Day 7.(XLSX)  Click here for additional data file
Genes (576): WARS1, ATF5, CYTL1, SLC4A3, SLAMF8, TRAFD1, CCRL2, USP18, CIBAR1, DYSF, IFIT5, SUCNR1, GASK1B, LPAR1, VRK2, PDCD1LG2, RAB20, RGMA, CXCR4, MPZL2, S100A8, SLCO2B1, GCA, STAB1, APOBEC3B, RTP4, TPX2, KBTBD7, TNFSF13B, FRMPD3, GNB4, FBXO39, SLC14A1, ABCA1, TAGLN, E2F2, TLR8, SBNO2, HCAR2, ADPRH, KRT5, IRGQ, ALAS2, TRIM6, LNP1, YJEFN3, RUFY4, EIF2AK2, HBA2, BATF2, MMP14, DYRK3, ABTB2, FPR3, RRM2, RIBC1, KCTD12, CRHBP, CDC14C, CBR1, ANKRD34B, GPR146, PHOSPHO1, CD69, SIGLEC9, HSPA6, ARHGEF10L, FZD2, PRSS23, ETV7, HBA1, CCL2, TMT1B, ALDH1A1, CGAS, IFNG, GBP1, JAG1, CD180, SLC6A8, NPR3, AKAP5, MKI67, FFAR2, TLR4, MLKL, PLPPR4, C1orf226, TMEM150B, MNDA, CHMP5, PRRG4, NCAPG, FCGR1A, FAM90A1, VAMP5, CXCL11, OAS2, ASGR2, FOXM1, CFB, ZNF8, RIN2, TOR1B, IFNGR2, FFAR4, NLRP3, FGD4, CCR1, IFI6, WDR49, TFEC, LAMP3, CYP1B1, ZNF396, ALPK1, GIMAP8, MAK, AGAP1, ZNG1B, NRG1, TMEM41B, SCIMP, SLC4A4, CEP295, ESM1, GLT1D1, TENT5A, OAS1, CCL20, UNC93B1, ADGRB1, CREB5, OR2W3, DNAH10, APOLD1, IFIH1, KIR3DL1, IGSF6, CGREF1, GBP5, SLC8A1, SOWAHD, CALHM6, GMPR, IFI35, CASP5, CD14, PLSCR1, HBD, DEFA3, IL1RN, SLC22A16, MYO10, SDC3, GBP4, SLC24A4, FLVCR2, SLC6A12, GPR84, MTCL1, BPGM, SIGLEC1, SMCO4, YY2, IGF2BP3, PAK6, HERC6, KCNJ15, PLK1, RASD1, TPBGL, SLC46A2, G0S2, LGR6, PIANP, GPR132, TMEM121B, SPTLC2, PTPRU, FPR1, NEGR1, NEXN, EXT1, STAT2, VCAN, LILRA5, SNX10, TRIM34, CATSPERB, STEAP4, CNP, PML, KHDRBS3, UFSP1, ADGRG6, ADGRG1, EPHB2, PHLDB1, DSC2, TOP2A, TMEM106A, GM2A, HES4, POTEI, GPR85, RAB39A, SLC22A4, DNAJA1, IFI16, TRIM21, HPSE, OLFML2B, NRROS, TRIM25, DUSP6, IFI44, CXCL8, OSBP2, SLC12A8, FAM241A, GATA1, OSM, ZCCHC18, PDZK1IP1, CA1, ADPRS, GK3, CEL, ELMO3, FGL2, ACSL1, IRF7, HELZ2, CIMAP2, FAM20A, CAPN14, AGRN, SH3RF2, TMEM51, C9orf72, S100A9, SERPING1, ARHGAP29, PEAK3, DMXL2, GRIN2D, REM2, LPCAT2, NPTX2, P2RY6, NHSL1, RAB7B, PODN, HBEGF, FBXO6, RP2, TNFAIP6, TGM1, RGL1, MT2A, GALNT3, CARD6, P2RY13, CACNA1A, DDIT4, ATF3, ATP1B2, SPTB, FCGR2C, LMO2, DUSP3, SCO2, CACNA2D2, DLEU7, TRIM58, CLEC3B, BST2, SERPINB9, KRT1, HESX1, EXOC3L1, DRAM1, HERC5, LHFPL2, CD80, RUNDC3B, HSPA1B, MX1, ITGA7, AIM2, TNFRSF1A, AVIL, DPYSL3, MS4A4A, SEMA6B, CD163, DENND2B, APOL6, LINGO2, APOL4, TAP1, GAREM1, NAGS, ZNF366, RSAD2, IFIT2, KIF2C, CD300E, MSR1, STRADB, SAMD9, LGALS9, IL15RA, APOL3, LRRK2, MED18, RIGI, PNMA5, CIMAP1B, SP110, GCH1, YBX3, LIN7A, TYMP, DDO, NFE2, ITPRIPL2, PTGES, IFIT3, SCARB2, SLC31A2, FRMD3, SPAG8, EDNRB, DDX60L, PSTPIP2, KMO, MASTL, MEFV, RNF217, ACSM1, LY6E, BMAL2, IFITM3, PLA2G4A, MARCKS, GRIN3A, CYBB, PLSCR4, IRF9, DHX58, LMNB1, DCAF12, TMEM255A, RUSC2, CLDN23, ANO5, NOD2, PSME2, IFIT1, DMTN, LILRB4, FADD, SOX7, FBN1, UBE2D1, STX11, BIRC5, HBM, AQP9, IL27, TREX1, ISG15, DEFB1, ZBTB9, MXRA8, AVPR2, TLR1, HSPA1A, CDRT4, GAS6, SLC4A1, DDX60, BLVRA, IL15, DNAAF19, CLEC4E, KIFC1, RGS1, TSPOAP1, ZFR2, HBG2, HBB, SH3PXD2B, OASL, MCEMP1, S1PR3, BCL2L1, SAMD4A, PLEKHG7, APOL1, ELOVL3, FGFBP2, KCNJ2, SHE, PCDHGB2, FZD5, MYOF, VDR, CXCL10, S100A12, GBP2, DTX3L, EPSTI1, TRIM22, DYNLT1, APOBEC3A, GPER1, KIAA1549, PDGFD, IFI44L, PARP9, TNS1, CCNB2, BCL2L14, OTOF, TCN2, TUBB2A, GBP3, ANKFY1, MX2, AHSP, CMPK2, MAPK8IP2, CLEC6A, GUCY2D, TASL, KBTBD6, TICAM2, KLRC3, IRF1, RASGEF1B, GCSH, ID1, PTPRO, RIMBP3, PRR16, MATCAP2, PARP12, KLRC4, LILRB3, RAB12, TMEM140, IDO1, SPAG5, PCDH1, CDC20, HCAR3, IL31RA, NAIP, UBE2L6, IL17RC, GPR141, KYNU, CCDC171, CXCL9, CLEC12B, TDRD7, SNCA, SLC1A3, TLR2, C1QB, NCF1, C2, HLX, SELENBP1, GPBAR1, LYPD5, DOCK4, NAGK, C7orf25, GORAB, P2RX7, SECTM1, IL4I1, C1QA, GPR20, ACOD1, JAK2, SCIN, TNFAIP2, ZSWIM1, GJA3, PCDHGA12, GPR33, PROM1, SLC25A37, CDC42EP2, CD209, ARHGAP33, ZNF557, PLAAT5, KLRC4-KLRK1, KRABD2, ZNF683, TMEM86B, C1QC, XAF1, PACSIN1, CLCN2, RBM47, ADORA3, FCGR2A, SNIP1, DPYS, DNASE1L3, SLC27A3, IFI27, WDFY3, EPB42, TEX101, LAP3, PARP14, C3AR1, TK1, STAT1, PLEKHN1, CDKN2B, AJAP1, MARCO, NECTIN2, HOXA1, UBE2C, TRIM5, FCRL6, KIAA1958, HSH2D, CCR2, ADAMTSL4, ANKRD22, LILRA6, CLEC4D, NAMPT, CATIP, TMOD1, PPP1R3F, RUNDC3A, SAMD9L, TLR7, IQGAP3, CD274, TTC21A, MAFB, CASP7, CCL8, TGM2, BACH1, SLC25A39, OAS3, SPATS2L, CYP2B6, SIPA1L2, NMI, EPB41L1, KREMEN1, SYNGR3, PRLR, ADORA1, AK4, DUSP2, GK, SLC31A1, SOD2, FPR2, TNFSF10

Column: ppat.1009363.s015.xlsx-MSD-adaptive_corr-Analyte; ppat.1009363.s015.xlsx-MSD-MSD_correlations-Analyte_L; ppat.1009363.s015.xlsx-MSD-MSD_correlations-Analyte_R
Caption: (Fig 3A, mean serum cytokine concentrations for all analytes listed by time point in **S5 Table**)  Listing of correlation testing results including: (1) fold-change in serum cytokines vs. adaptive responses, (2) fold-change of the 11 signature gene modules vs. adaptive responses, (3) fold-change in expression of differentially expressed genes vs. adaptive responses, (4) peripheral cell enrichment vs. adaptive responses, (5) fold-change in serum cytokines vs. fold-change in serum cytokines, (6) adaptive responses vs. adaptive responses.The tables contain all results with unadjusted p < 0.05. A summary of serum cytokine/chemokine concentrations and fold-changes is also provided.(XLSX)  Click here for additional data file
Genes (5): CCL8, IL6, CXCL10, CXCL8, IL15

Column: ppat.1009363.s015.xlsx-MSD_fold-change-Analyte
Genes (8): IL10, CXCL10, CCL11, CXCL8, CCL2, IL6, IL15, CCL8
